Paper: PMC4467144
Source: Rummagene, which extracts columns of genes from supplementary tables. Genes are given as human symbols even where the study used another organism, and not in the table's order.

Column: oncotarget-06-5217-s003.xlsx-Sheet1-Supplementary_Table_4_Invasion_and_or_AIG-associated_genes_in_vitro
Caption: a set of 81 genes with potential to be involved in these oncogenic properties (**Supplementary Table 4**)
Genes (83): ALKBH7, ARRB1, ASAH1, ATF3, BACH1, CCNDBP1, CCPG1, CDK11A, CDK19, CDS1, CEMIP, CHMP1B, CHRNB4, CITED2, CREBRF, CRIP2, CXCL9, CYFIP2, DHRS3, DIAPH2, DNAJC15, EGR1, EIF4A2, EPB41L2, EPCIP, EXPH5, FIG4, FMO1, FOS, GLCE, GLIS3, GNAI1, GPRC5B, HERC4, HMGN5, IFIT2, JAK2, JUND, KLHL24, LRRN1, MARCHF8, MPZL3, NDRG1, NFATC2, OR4L1, OR51G1, OR52N4, OSTF1, PARM1, PGM2L1, PLD1, PMCH, PPP2R5C, PRB4, RAB27A, RAB9A, RASSF9, RNF111, RNF144B, ROPN1, SAV1, SERF1A, SLC25A51, SLC4A4, SMPDL3A, ST13, STRBP, STX7, SYTL2, TAL2, TBPL1, TCEAL7, TLR6, TMPRSS11E, TNFRSF10C, TSHZ2, TSHZ3, TUBB2A, UGT2B28, YPEL1, ZBTB6, ZFAND5, ZFYVE1
